Paper: PMC6545380
Source: Rummagene, which extracts columns of genes from supplementary tables. Genes are given as human symbols even where the study used another organism, and not in the table's order.

Column: main.nxml--Biomarker
Caption: components had eigenvalues >1.2, supporting selection of 3 components for further loading structure interpretation (**Table 2**)  Principal component analysis loading matrixCCL15CCL16CHI3L1CHIT1CXCL16GDF15Gal4MMP3MMP9NTproBNPPGLYRP1PON3SCGB3AST2TNFR1TNFRSF10CsuPARtPAEigenvalueTotal variance, %Accumulative variance, %
Genes (8): CXCL16 GDF15 CCL16 MMP9 CHI3L1 CCL15 CHIT1 MMP3

Column: main.nxml--Variable
Genes (12): CXCL16 CHI3L1 MMP9 TNFRSF1A GDF15 PON3 PGLYRP1 CHIT1 CCL16 MMP3 CCL15 TNFRSF10C

Column: mmc1.docx-2-Unnamed_0
Caption: Supplementary material
Genes (13): PGLYRP1 MMP3 TNFRSF10C GDF15 CCL15 MMP9 CHIT1 CXCL16 CCL16 CHI3L1 TNFRSF1A PON3 SCGB3A2

Column: mmc1.docx-3-Variable
Caption: Supplementary material
Genes (14): CHI3L1 PON3 PGLYRP1 CHIT1 TNFRSF1A CCL15 CXCL16 PLAUR MMP3 CCL16 MMP9 SCGB3A2 TNFRSF10C GDF15

Column: mmc1.docx-5-Protein_biomarker
Caption: Supplementary material
Genes (7): PGLYRP1 CXCL16 MMP9 TNFRSF1A TNFRSF10C CCL16 GDF15
